Paper: PMC10582065
Gene lists read by software from the paper's tables and supplementary files (Rummagene). Names were converted to human gene symbols, whatever the organism studied; row order is not kept.

Column: main.nxml--protein
Caption: lead variant shows strong evidence of association (p < 7.45 × 10−11). (Supplementary Text, **Table 1**)  trans – acting pQTL described in the present studyACKR10.271−0.794AXLGCNT1SYN3KNG1RHBDF1LDB1TENT5CORM1CFH
Genes (9): GP1BA, TGFBR3, LYVE1, LCN2, TIE1, CCL5, TIMP1, TGFBI, GAS6

Column: main.nxml--Mapped_gene
Genes (7): GCNT1, KNG1, TIMP3, ACKR1, CFH, TENT5C, AXL

Column: main.nxml--closest_or_consequence_gene
Genes (10): RHBDF1, KNG1, TENT5C, AXL, ACKR1, GCNT1, LDB1, ORM1, SYN3, CFH

Column: mmc2.xlsx-Protein_list-Protein; mmc1.xlsx-Supplementary_Table_1-Unnamed_1
Caption: Multimedia component 2
Genes (91): TGFBI, TNC, CR2, DPP4, NOTCH1, TNXB, VASN, GP1BA, IGFBP3, FETUB, SELL, CCL18, LTBP2, COL18A1, SERPINA5, REG1A, NRP1, CD46, ST6GAL1, UMOD, CCL5, SERPINA7, TCN2, THBS4, VCAM1, ANG, CNDP1, REG3A, TGFBR3, CA1, MEGF9, FAP, TIMP1, APOM, CCL14, FCN2, KIT, PAM, PLTP, ICAM1, F7, EFEMP1, MFAP5, CDH1, PRCP, F11, MBL2, ANGPTL3, CD59, OSMR, PRSS2, NID1, CA3, LYVE1, LCN2, IL7R, LILRB2, ITGAM, CHL1, GAS6, DEFA1, NCAM1, FCGR3B, CES1, PLA2G7, C1QTNF1, SOD1, CFHR5, TIMD4, CRTAC1, LILRB1, IGFBP6, PLXNB2, CA4, PTPRS, CST3, TIE1, PROC, C2, FCGR2A, ENG, SAA4, QPCT, AOC3, COMP, LILRB5, PCOLCE, SPARCL1, GNLY, ICAM3, MET

Column: mmc6.xlsx-Supplementary_Table_6-protein
Caption: Multimedia component 6
Genes (59): UMOD, QPCT, COL18A1, CA4, TNC, VASN, IGFBP6, NID1, EFEMP1, TIMD4, PTPRS, CDH1, VCAM1, NOTCH1, MEGF9, FETUB, AOC3, REG1A, CR2, CA3, SAA4, SPARCL1, FCGR3B, CD46, MET, TCN2, GAS6, PLTP, MBL2, LILRB1, PAM, LYVE1, TNXB, ICAM1, CFHR5, LILRB5, NCAM1, IGFBP3, PRSS2, ICAM3, LILRB2, SERPINA5, FCGR2A, TGFBI, SELL, TIE1, F11, CCL5, PROC, C1QTNF1, PCOLCE, PLA2G7, NRP1, GNLY, ENG, COMP, IL7R, TGFBR3, ANGPTL3

Column: mmc7.xlsx-cis-only-id_exposure
Caption: Multimedia component 7
Genes (56): UMOD, REG1A, TNXB, IGFBP3, CCL18, PAM, SAA4, APOM, PLTP, MFAP5, CA4, COL18A1, LILRB5, F7, FCGR2A, GNLY, GAS6, CD59, LILRB1, CR2, VASN, NRP1, ANGPTL3, CD46, MET, C2, QPCT, LYVE1, TIMD4, OSMR, ENG, LILRB2, DPP4, CHL1, TCN2, CST3, TNC, ICAM1, IL7R, F11, CA3, CCL5, ICAM3, PROC, TGFBI, CFHR5, AOC3, COMP, TIE1, SELL, MEGF9, C1QTNF1, FAP, EFEMP1, PCOLCE, SPARCL1

Column: mmc7.xlsx-cis_trans-id_exposure
Caption: Multimedia component 7
Genes (60): FCGR3B, F7, SERPINA5, PLA2G7, TIMP1, MEGF9, MFAP5, EFEMP1, VASN, TCN2, PROC, LCN2, SERPINA7, SAA4, PLTP, IGFBP3, UMOD, SPARCL1, TNXB, TGFBI, PAM, CCL18, NRP1, CD59, PRSS2, OSMR, LILRB5, VCAM1, TIE1, GNLY, CA4, IL7R, COMP, ICAM1, C1QTNF1, CST3, MET, FCGR2A, LILRB1, LILRB2, TGFBR3, COL18A1, SELL, KIT, AOC3, QPCT, REG3A, APOM, CR2, CFHR5, PCOLCE, C2, CA3, F11, ANGPTL3, DPP4, ENG, CRTAC1, CNDP1, IGFBP6

Column: mmc4.xlsx-Supplementary_Table_4-phenotype
Caption: Multimedia component 4
Genes (87): TIE1, C1QTNF1, FCGR2A, LILRB1, MET, CDH1, AOC3, ICAM1, PAM, PROC, FAP, REG3A, SELL, GNLY, CCL5, TGFBR3, EFEMP1, MEGF9, COMP, CD59, SAA4, FCN2, GAS6, FCGR3B, ST6GAL1, PRSS2, TIMD4, PCOLCE, NCAM1, OSMR, GP1BA, CD46, CHL1, DPP4, MFAP5, SPARCL1, CA3, IL7R, VCAM1, PLTP, LCN2, ENG, COL18A1, CES1, F7, IGFBP6, CA4, VASN, PRCP, ICAM3, THBS4, SERPINA7, ANGPTL3, LYVE1, CCL18, APOM, NOTCH1, NRP1, ANG, C2, FETUB, CRTAC1, REG1A, MBL2, TCN2, TNXB, LILRB5, PLA2G7, CR2, SERPINA5, UMOD, CST3, LILRB2, CFHR5, DEFA1, TNC, IGFBP3, TIMP1, NID1, CNDP1, F11, KIT, PTPRS, QPCT, TGFBI, CCL14, PLXNB2

Column: mmc4.xlsx-Supplementary_Table_4-variant_overlapping_gene
Caption: Multimedia component 4
Genes (185): TNXB, GCNT1, GPA33, ALDH7A1, MBL2, MOV10L1, CTNND2, HLA-B, PLXNB2, PTDSS2, GSE1, GRM4, PHF2, COL5A3, CRACDL, ST6GAL1, CRTAC1, FCGR2C, RPIA, CPAMD8, CNOT3, CNGB1, FDX2, GTF2H1, KAZN, ICAM1, PRPF3, MEGF9, F7, NELFE, IGFBP3, NOS1AP, KIF26B, RPS6KA2, NPNT, DDX54, LY96, PLAUR, SORBS2, SPATA17, SELP, KCND3, TNFSF13B, FCGR2A, LILRB5, RFX3, CHL1, SLC26A2, ERICH1, TFR2, RAP2A, LARP4, PRRC2A, EFEMP1, KLKB1, TCN2, KREMEN1, OLFML2B, CNTNAP5, SAMD5, CA2, AGT, KLHL14, SPARCL1, CLCA1, RAB20, B4GALT1, TANC1, F11, CLIC5, MFAP5, FUT2, OVOL1, CFH, SMYD3, CCDC50, PPP1R21, CSGALNACT1, SLC35E4, CA4, GALNT2, STARD13, GAS6, F13B, GIN1, RCAN2, ERLIN1, ATF6, PSME3, KIF13A, ZSWIM5, PES1, SPATA6L, ZNF444, ICA1L, KNTC1, CCNE1, IRAG1, GRIN2A, SPAG16, OTP, PDILT, CDH12, KCNT2, FCN1, AXL, CIT, C1orf210, CNTN4, ABAT, FCGR3A, COL18A1, ABO, PRKD3, SPRED2, CNDP1, OR2T6, FCN2, IL7R, NAV2, CDK6, UTP4, PRSS2, ARB2A, PLXDC2, PAM, SCAPER, AOC3, LDB1, SDHC, LILRB2, CCDC88A, UAP1, TP53BP1, C19orf47, OSMR, MCF2L, MRC1, NCAM1, SYN3, SERPINA5, KCNH7, GTF2F2, ROCK2, SEPTIN9, PKN1, MSH3, PHF21A, TIE1, HMCN1, CTRB1, ZBTB41, ZNF639, ZNF618, NFAM1, ATXN2, RPS9, PPP2R2B, ATAD2, CTSO, SIPA1L1, CPN1, ICAM3, CSNK2A2IP, SRPRA, PTPRD, PTPRS, ABTB3, CR1L, SSR1, CACNA1A, ST3GAL4, MYRIP, TGFBI, AKAP6, SCARA5, EBF4, DRAM1, MET, QPCT, MN1, CES1, NRP1, CACNA2D4, GGCX

Column: mmc4.xlsx-Supplementary_Table_4-mapped_gene
Caption: Multimedia component 4
Genes (87): FCGR2A, F7, COMP, QPCT, EFEMP1, PLAUR, NID1, PRSS2, PRCP, COL18A1, FETUB, CRTAC1, THBS4, HRG, ABO, CD46, ZNF532, PLTP, LILRB5, KLKB1, PLA2G7, TGFBI, MFAP5, APOM, SPARCL1, ANG, ICAM3, FCGR3B, PAM, SLC26A2, IGFBP3, SERPINA5, TIE1, UMOD, LILRB2, DPP4, CHL1, CCL18, CD59, CR2, ENG, GAS6, CFHR5, TCN2, KNG1, LILRB1, GNLY, MET, ANGPTL3, LYVE1, CCL5, VASN, PLXNB2, CES1, FCN2, CA4, NRP1, TIMD4, F12, OSMR, C2, C1QTNF1, CA3, CNDP1, ST6GAL1, AOC3, TNC, ICAM1, SAA4, NCAM1, REG1A, PTPRS, ST3GAL4, FAP, IL7R, PCOLCE, PROC, F11, ACKR1, CCL14, MBL2, FUT2, SELL, CTNND2, CST3, MEGF9, TNXB

Column: mmc4.xlsx-Supplementary_Table_4-pleiotropic_gene
Caption: Multimedia component 4
Genes (8): ACKR1, KLKB1, PLAUR, F12, ABO, KNG1, HRG, FUT2

Column: mmc5.xlsx-Supplementary_Table_5-protein; mmc5.xlsx-Supplementary_Table_5-protein_gene
Caption: Multimedia component 5
Genes (77): CA3, CA4, TNC, FCN2, VCAM1, PRCP, TCN2, REG1A, APOM, MET, TIMP1, VASN, ICAM1, F7, EFEMP1, FCGR3B, PCOLCE, CR2, LYVE1, FCGR2A, LILRB2, TGFBI, CCL5, CCL18, NOTCH1, CRTAC1, FETUB, CDH1, PLXNB2, TIMD4, TIE1, TNXB, CNDP1, ANG, LCN2, TGFBR3, SAA4, PTPRS, GNLY, F11, KIT, THBS4, CFHR5, ANGPTL3, GP1BA, PLA2G7, SELL, COMP, AOC3, GAS6, CHL1, CD59, MEGF9, OSMR, NID1, IGFBP3, CST3, QPCT, C1QTNF1, PRSS2, CCL14, SPARCL1, ICAM3, SERPINA5, LILRB5, MBL2, PROC, COL18A1, LILRB1, UMOD, SERPINA7, MFAP5, CD46, PLTP, ENG, C2, ST6GAL1

Column: mmc5.xlsx-Supplementary_Table_5-gene
Caption: Multimedia component 5
Genes (268): ZNHIT3, CRLF1, CYP4V2, TIRAP, FETUB, GCNT1, MGRN1, PRUNE2, MOCS1, ZSWIM1, RAVER1, EIF2AK3, FEZ2, DCPS, PSMD5, LDHC, HMOX2, HTATIP2, SLC35E4, CHL1, AK1, GNPTAB, DXO, ANG, TSGA10, MPL, NFKBIL1, METTL18, RPIA, FCRLB, HTR2A, HLA-DQA2, RIPK3, C1QTNF1, POU5F1, THBS4, SLC7A9, CLCN7, CR1, OVOL1, STRN, UBE2I, CFHR3, FCER1G, PRELID1, CCL16, ERCC1, PLTP, SAMD5, CCDC25, METTL17, F7, TBX4, ARHGEF40, MFAP5, PRPF31, CCL5, TMEM269, CCL4, ST6GAL1, ELP3, PRKD3, ATP1B1, SERGEF, ASCC2, HSD17B13, FCGR2A, CEBPZOS, TFR2, MED8, THUMPD1, XRCC1, MCF2L, SELL, IGFALS, QPCT, TMC5, NME3, NOLC1, ACSM1, SCD, TMEM116, ADAM28, SELP, PI4K2A, FCGR2B, FUT2, LCMT2, TRPC4AP, MYBPC1, CA4, SDR39U1, COL6A1, SIPA1, CATSPER1, TRPV6, CARD8, DOCK7, CCDC154, CRTAC1, SAA2, HLA-DRB1, GAL3ST1, CHPT1, EFEMP1, PARPBP, PDE4A, PROCR, LILRB4, RABL2B, TYMP, SUPT3H, NME7, F11, TCN2, HLA-C, LILRB2, KRI1, CD55, TIE1, PPOX, RAB24, PIP5KL1, SAAL1, TPSG1, FCN2, PTPRS, ZNF675, ACKR1, TMC4, CAV2, HDAC10, ROGDI, CFHR4, AOC3, MAMSTR, OBP2B, CFH, ENG, LILRA6, WDR31, NPRL3, RPS9, REX1BD, MAP3K2, RNASE2, CDC20, TELO2, ICAM3, MYH7B, RNASEH2C, DMBT1, KIAA1549L, LYG1, HSPA6, UNKL, LILRA1, CYP21A2, WFDC3, CST3, CTRB2, HLA-DRB5, SNRNP25, ABO, ZBTB41, TPSAB1, RAB20, PROC, PCBP3, CRB1, CIBAR2, LZTS3, ORM2, CD46, MRPL30, RGS11, MEGF9, GNLY, FAM149A, PLXNB2, SSBP4, GAS2L2, G6PC1, SEPTIN12, SH2B3, ORM1, ABHD16A, TMEM204, CA13, TIMP3, HMGXB3, RNASE4, POLR1A, MRI1, DDR2, REXO4, FCGR3B, ATOH8, ST3GAL4, CTSW, PHETA1, DDX31, NID1, OSBP2, UFC1, TPSB2, TYK2, TPSD1, SPARCL1, AP5B1, LILRA2, FCER1A, MNDA, CD59, TNC, NLRP12, ST3GAL6, TIMD4, CCL14, RNFT1, RASIP1, SAA1, SURF1, ADPRHL1, RASA3, F12, AGT, STRC, SMG9, MOSPD3, SLC19A1, CFHR1, IFI27L2, ELL, LILRA4, IGFBP3, ICAM5, CCNB1IP1, OSGEP, C4B, LY6G5B, CFDP1, ZDHHC16, LILRB1, SACK1E, NEURL2, ITPR3, EDEM2, OSMR, CADM4, ZNF404, CCL23, TENT5C, HEATR6, CCL18, NTN5, ZNF846, LMAN2, RFK, LILRB3, FCGR3A, SDHC, BCAR1, SNX32, POLR3K, FAM89B, SCYL3, TIGD6

Column: mmc5.xlsx-Supplementary_Table_5-name
Caption: Multimedia component 5
Genes (269): WFDC3, F12, LMAN2, OBP2B, IFI27L2, LILRA6, MRPL30, CIBAR2, THBS4, CTRB2, SAMD5, ORM1, CCL16, LYG1, TYK2, SH2B3, TMEM204, HTR2A, C1QTNF1, NPRL3, STRN, CAV2, TIGD6, PIP5KL1, CFDP1, RNASE2, ST3GAL6, HMOX2, ST3GAL4, ZNF846, NFKBIL1, FCRLB, CCDC25, ORM2, WDR31, MPL, MNDA, IGL, DDR2, RAB20, FCGR3B, SCD, HTATIP2, NME3, LILRB3, ROGDI, ITPR3, FETUB, PRUNE2, CCL18, RAVER1, SAAL1, PRKD3, FCER1A, CCL4, TIE1, TPSG1, AP5B1, ZNF675, TMC4, ADPRHL1, CFH, FCER1G, F7, BCAR1, PDE4A, SELP, IGFALS, FCN2, TFR2, ZBTB41, HEATR6, SPARCL1, FCGR2A, CA4, THUMPD1, RABL2B, CR1, RGS11, REX1BD, HSD17B13, ZNHIT3, SDR39U1, SLC35E4, TIRAP, CEBPZOS, CTSW, EDEM2, RAB24, TCN2, CATSPER1, CCDC154, UFC1, LCMT2, POLR1A, LILRB2, LZTS3, PSMD5, IGFBP3, OSBP2, CCL14, CD55, PROCR, GAS2L2, RASA3, FAM89B, UBE2I, CD59, PCBP3, FCGR3A, HDAC10, CD46, AGT, TNC, ABO, ANG, CHPT1, MAMSTR, ASCC2, TPSAB1, NEURL2, FEZ2, QPCT, KIAA1549L, EIF2AK3, DCPS, ST6GAL1, CHL1, PARPBP, MAP3K2, ARHGEF40, ERCC1, DOCK7, TYMP, GCNT1, LILRB4, F11, RIPK3, MYH7B, CDC20, TENT5C, ABHD16A, LILRA1, CFHR3, TIMP3, MCF2L, CCL5, TPSB2, HMGXB3, LILRA2, ZNF404, SAA2, CYP21A2, POU5F1, CFHR1, MEGF9, ZSWIM1, TRPC4AP, OSMR, RPS9, SEPTIN12, SNX32, LILRB1, HLA-DRB1, ELL, LILRA4, SUPT3H, NME7, ADAM28, MED8, ATOH8, FUT2, SIPA1, CCL23, SLC19A1, RPIA, TRPV6, CA13, METTL17, NTN5, C4B, CARD8, EFEMP1, OSGEP, HSPA6, GNPTAB, SAA1, LDHC, TIMD4, HLA-DRB5, ACSM1, RNFT1, GNLY, OVOL1, TMC5, PTPRS, PROC, PRELID1, POLR3K, MGRN1, CFHR4, REXO4, UNKL, ICAM5, DMBT1, XRCC1, NLRP12, PRPF31, HLA-DQA2, SURF1, NOLC1, MYBPC1, CRTAC1, CRLF1, DDX31, METTL18, G6PC1, AOC3, SSBP4, SLC7A9, CRB1, MFAP5, CYP4V2, FAM149A, NID1, ENG, RFK, MRI1, PHETA1, TMEM269, PLXNB2, RNASE4, SACK1E, STRC, LY6G5B, CLCN7, ATP1B1, FCGR2B, CST3, RNASEH2C, SCYL3, CCNB1IP1, PLTP, ACKR1, DXO, TPSD1, SERGEF, PPOX, ICAM3, TSGA10, TBX4, SNRNP25, TMEM116, MOCS1, PI4K2A, GAL3ST1, SDHC, RASIP1, HLA-C, ZDHHC16, AK1, COL6A1, TELO2, SMG9, SELL, ELP3, MOSPD3, KRI1, CADM4

Column: mmc8.xlsx-Supplementary_Table_8-protein
Caption: Multimedia component 8
Genes (75): VCAM1, IGFBP3, CDH1, SERPINA5, PLXNB2, COL18A1, FCGR2A, MBL2, CHL1, PAM, LILRB5, PLTP, CCL18, TIMP1, UMOD, SPARCL1, NID1, AOC3, TNXB, MET, ICAM3, ENG, CCL5, LCN2, THBS4, CA4, TGFBR3, TGFBI, LILRB2, GNLY, ANG, CRTAC1, TNC, PCOLCE, MEGF9, LYVE1, FETUB, NOTCH1, C2, FCGR3B, CCL14, CFHR5, GAS6, F7, CR2, REG1A, OSMR, PLA2G7, NCAM1, SELL, LILRB1, F11, FCN2, CD59, CNDP1, PRCP, KIT, EFEMP1, SERPINA7, PROC, ANGPTL3, TIE1, CST3, GP1BA, ICAM1, NRP1, CA3, IL7R, ST6GAL1, VASN, APOM, QPCT, PRSS2, TIMD4, SAA4
